Source: Rummagene, which extracts columns of genes from supplementary tables. Genes are given as human symbols even where the study used another organism, and not in the table's order.

Genes (110): TEX29, SPINT2, ZXDA, SKOR1, BRF1, MAGI3, SSBP2, NACC2, LINGO1, ZNF444, RXRA, GRK7, UNC5A, PPP2R2C, PLS3, ULBP1, CACHD1, ITPRID2, OR4F21, SDK1, PTPDC1, DHX57, CTDP1, NRG1, RNF223, TBX15, ARHGAP39, ENTREP1, WDR33, SPIN4, FBL, PLCXD1, IL9R, SLC26A7, RNH1, POTEA, KNTC1, PCDH10, TBC1D3C, TRIP13, TERT, IRF4, FCGR2A, PLEKHG4B, B3GALT2, ANHX, CCDC6, CYP1A1, RUNX1, SHTN1, PATJ, RIPK1, MAMLD1, ELL2, PKP3, GPAT3, METRNL, BANP, RHOU, LRRC7, ZNF875, ZFP37, KCNF1, PCDH17, NOC4L, SLC36A4, SMOC2, NUTM2G, RTP5, PDGFA, GDF6, SKIC3, CHMP3, RPS6KC1, FOXA1, OR4F29, DOCK8, MAEA, UNC5D, MPDZ, SPRY3, SLC35F3, SLBP, SASH1, KIF26A, DCP1A, PGBD2, COL23A1, SUSD1, MLF1, TBC1D22A, MN1, SCAF4, EXD3, ZNF354B, CEP72, CDH4, ALLC, PDE11A, EHMT1, TPO, PCDHB16, PGAP1, ANKRD7, AKAP1, EMB, EDARADD, SH3YL1, TP53TG3B, TMEM121
Column: 41388_2022_2513_MOESM2_ESM.csv--ENSEMBL
Caption: Since nuclear interacting partners for FGFR**1**  FGFR1 ChIP-seq data

Genes (111): UNC5D, GPAT3, BANP, KCNF1, ZNF444, ITPRID2, WDR33, TMEM121, TBC1D3C, RNF223, COL23A1, SUSD1, TERT, TRIP13, SH3YL1, LINGO1, NRG1, SCAF4, MPDZ, TBX15, PLCXD1, PCDH17, PDE11A, FBL, EXD3, ZNF875, PGAP1, MAGI3, IRF4, PLEKHG4B, LRRC7, B3GALT2, SHTN1, KNTC1, OR4F21, ZNF354B, AKAP1, CEP72, FOXA1, PCDHB16, SPRY3, PPP2R2C, PKP3, PDGFA, CACHD1, ULBP1, EHMT1, PCDH10, RTP5, IL9R, RNH1, RUNX1, OR4F29, DCP1A, CDH4, KIF26A, ZXDA, ENTREP1, ZFP37, SKOR1, FCGR2A, MAMLD1, RXRA, ANHX, TPO, NUTM2G, DHX57, ANKRD7, EMB, POTEA, UNC5A, ALLC, CTDP1, FAM90A7, RHOU, RPS6KC1, TEX29, SPINT2, GDF6, SMOC2, CCDC6, MLF1, PLS3, SDK1, METRNL, TP53TG3B, PTPDC1, SKIC3, SPIN4, RIPK1, SLBP, EDARADD, SLC26A7, NACC2, SLC36A4, CHMP3, PGBD2, NOC4L, CYP1A1, DOCK8, ARHGAP39, SLC35F3, SSBP2, MAEA, BRF1, PATJ, MN1, ELL2, TBC1D22A, GRK7, SASH1
Column: 41388_2022_2513_MOESM2_ESM.csv--SYMBOL
Caption: Since nuclear interacting partners for FGFR**1**  FGFR1 ChIP-seq data

Paper: PMC9918430
